Gene lists read by software from the paper's tables and supplementary files (Rummagene). Names were converted to human gene symbols, whatever the organism studied; row order is not kept.

Genes (121): SRL CCDC57 GAB1 GABRD SORBS1 PPP2R5A PATE2 WDR27 SRP9 PRMT2IP ANXA6 AIPL1 PIEZO1 SFSWAP SCIN BEND3 ACCS ACSF3 RIMBP2 OR1A1 PLEKHA6 KDM4B ATF1 GRM6 ZSWIM9 PI3 MIGA1 DCAF11 NIBAN2 BATF2 PTEN PMEPA1 PAPPA TFIP11 TIGIT ZFTRAF1 HIBADH TAF2 EXD3 ACBD3 PRSS37 DSE RFLNA ZNF564 CFAP77 GSE1 COL22A1 TAX1BP1 MVP IZUMO1R MAML1 SEPTIN9 CCDC68 SNRNP48 FBRSL1 DRC11 CNOT6 XPO4 TRHDE RNF112 SYDE1 MFGE8 TEKTL1 ZFAND3 CFAP251 GALNTL6 CC2D1A PTPRN2 RPH3AL MCPH1 RGS7 USP22 ANKRD33B CTIF L3MBTL4 ZBTB17 IL12RB2 PPP1R8 TRAF1 PLGRKT CWC27 PPP1R37 LYPD3 RIC1 CLCA2 COX6C GXYLT2 ARHGAP12 RUNX3 AP4S1 SMOC2 GDPD3 GAST ATP11A TRIB3 GPN1 MAFB SIPA1L3 TMC5 HSPA12A ASH1L TUT7 GABBR2 CACNA1I SLC45A4 RLF CCER2 MYBPC1 NOTCH4 AJAP1 MLYCD TAOK1 WDR7 CALHM3 APPBP2 CNN1 SPTBN1 SAFB2 CFAP20DC MOG SYNE2
Column: 41380_2025_Article_3038.nxml-Table_2-Nearest_Gene_Annotation

Genes (9): ABCA7 ADGRD1 SH3RF3 LTBR ZNF251 ADRA2C USP47 SLC47A2 PRSS58
Column: 41380_2025_Article_3038.nxml-Table_3-Unnamed_5

Genes (291): VPS52 KAZN UROS UBE2K RFLNA CYP51A1 ARL4C NCOR2 CTDP1 LY9 RUNX1 ABCB1 NUP85 MATCAP1 GNA11 SRD5A3 MAP4 MYT1L LRRC43 PGLS MUL1 ACTRT2 YTHDC1 ZNF148 MXD4 TGIF1 YIPF3 TRAK1 GRHL2 ADAM12 CNOT2 FBXL19 SLC1A6 NLRC5 MFAP3L FAM151B GNAO1 ZNF100 TRH STK32C NCR3 PARD3 RNF187 GSX2 DLG5 ASB18 PMEPA1 IL20RB ACBD6 GAK REST PDLIM1 OR1K1 CHURC1 MATN2 CCDC85C CCDC163 PLLP TP73 CCDC57 PTPN1 CDH23 KDM2B KANK4 DIP2C WHRN RFC2 CCDC88B COL18A1 RANBP9 SLC47A1 SFMBT2 ALPK3 SLC15A5 TPK1 TPST1 POC5 TNP1 ZFYVE28 BOC ARHGAP26 ZMYND8 LRBA POC1A MALT1 CAB39 LPP KPRP ATF7 BCKDHB PEX7 NAT1 CLDN23 CLUH ACAD9 CERS4 POLR3E HDAC4 KNTC1 CRACD TNS3 PMP2 ZNF791 PREX1 EPHB4 ATP5MF-PTCD1 PAEP SPP2 SMAP1 UBXN6 CAMTA1 SPATA45 KCNF1 PDCD6 MYO5C CLVS1 PPP1R14D PXDN KCNV2 CSTL1 TCF7L1 NKX6-2 GUCA1B GMFB SNX8 DLG1 PIAS1 MYO18A PLCG1 CSTB PLEKHB2 MYL3 GUCY1B1 CEACAM19 ZNF628 NFATC2IP ZNF865 PRKD1 GREB1 APOM TRIP10 PLXNC1 TSG101 ILRUN SSBP2 ZNF691 MSH2 ECH1 SSUH2 SLC16A14 PLEKHG1 DYRK1A DNAJB2 CLIP4 C19orf18 TTC39B ASAP2 SLC35F5 NR2E3 DYM PLEC UBE2S CDHR5 USP39 CRTAC1 ZNF70 DOCK8 SNRPE NT5DC1 PLEKHG6 FGF12 RASL10B PRMT2IP YWHAQ TULP2 FHAD1 MELTF TUBGCP3 SPIRE2 RP1L1 CLMB USP43 VPS53 SLC18A1 UNC50 TSEN54 DEFB123 ERI1 VPS8 CRYL1 SAMD1 TCF25 OTOF ZNF517 AVEN PRKCA IDH3A SND1 THUMPD3 MSC HDAC9 GFPT2 CUX1 ZNF341 PRELID3A SAMD4A NHSL1 PCNX1 USP1 CSNK1G1 TXNRD3 EPHA10 ZC3H15 MAPKAPK3 ZDHHC1 SLC39A11 KRT75 WDR88 ERN2 TBC1D14 CHLSN HEBP1 MAN1A2 GRM6 ZNF493 KCNK12 CELSR1 SEMA4F NUP54 PTPRT MYLK3 ADCY6 IRAG1 INPP5A OSGIN2 CDCP2 SETD1A MTIF3 MYO1B SPRN PPP1R14C OVGP1 FCHSD1 CTNNB1 COX7A2 COP1 CAMK4 SLC9D1 DSCAML1 NUMBL FASN ADAMTSL5 PRSS8 KCTD14 WDR91 HESX1 ALKBH2 COL5A1 NRTN MRAP MIER1 ST18 KIAA0825 PALM GAS7 TRDMT1 CEP85L TJP3 PACRG NFIC TBC1D1 TLE1 PDK2 MSMO1 GML SLC1A3 OLA1 CRK ZMYM1 RAB3GAP2 QTGAL SYNPO NMU TRAF3 VIPR2 NFATC2 LONP2 TOR4A ASB2 BRSK2 TRIM62
Column: 41380_2025_3038_MOESM1_ESM.docx-0-Nearest_Gene_Annotation

Genes (11): RNF213 CYB561D1 NAV2 POLR3G WFDC5 SNX29 PIK3CB CDH4 ATXN7L1 B4GALNT3 FRY
Column: 41380_2025_3038_MOESM4_ESM.docx-0-Table_S4a_Epigenome-wide_significant_CpG-_sites_associated_with_treatment_response_at_POST_HAM-A_change_8

Genes (15): WDR7 ACSF3 SIPA1L3 L3MBTL4 TAX1BP1 EXD3 GALNTL6 SMOC2 DRC11 CTIF TRHDE ZBTB17 WDR27 PTPRN2 ZFAND3
Column: 41380_2025_3038_MOESM5_ESM.docx-0-Whole_Blood

Genes (18): SPTBN1 GALNTL6 PPP1R8 PTPRN2 RPH3AL CFAP20DC EXD3 GXYLT2 WDR7 ZFAND3 GSE1 APPBP2 SYNE2 RGS7 MCPH1 AJAP1 RIMBP2 GAB1
Column: 41380_2025_3038_MOESM5_ESM.docx-0-T-Cells

Genes (20): GSE1 CCDC57 MYBPC1 RGS7 SMOC2 KDM4B RIMBP2 EXD3 CNOT6 ZFTRAF1 GDPD3 L3MBTL4 RPH3AL PTPRN2 ATP11A PIEZO1 FBRSL1 SLC45A4 MAML1 TAF2
Column: 41380_2025_3038_MOESM5_ESM.docx-0-Monocytes

Genes (17): CCDC57 HSPA12A MYBPC1 MCPH1 PTPRN2 CTIF MAML1 ATF1 AJAP1 FBRSL1 GALNTL6 DRC11 RGS7 ZFAND3 CNOT6 RIMBP2 SLC45A4
Column: 41380_2025_3038_MOESM5_ESM.docx-0-Granulocytes

Genes (14): CTIF KDM4B PMEPA1 FBRSL1 USP22 COL22A1 GALNTL6 PTPRN2 AP4S1 RIMBP2 ZFAND3 IL12RB2 CNOT6 HIBADH
Column: 41380_2025_3038_MOESM5_ESM.docx-0-B-Cells

Paper: PMC12436192
